Gene lists read by software from the paper's tables and supplementary files (Rummagene). Names were converted to human gene symbols, whatever the organism studied; row order is not kept.

Genes (205): AIFM1, ALOX15, AXL, BAX, BCL2, BID, BIRC2, BIRC3, BRD4, CAMK2A, CAMK2B, CAMK2D, CAMK2G, CAPN1, CAPN2, CASP1, CASP6, CASP8, CFLAR, CHMP1A, CHMP1B, CHMP2A, CHMP2B, CHMP3, CHMP4A, CHMP4B, CHMP4C, CHMP5, CHMP6, CHMP7, CXCL5, CYBB, CYLD, DAPK1, DIABLO, DNM1L, EIF2AK2, EZH2, FADD, FAF1, FAS, FASLG, FASN, FKBP1A, FLOT1, FLOT2, FTH1, FTL, GLUD1, GLUD2, GLUL, GNLY, GSDMD, GSK3B, H2AB1, H2AB2, H2AB3, H2AC1, H2AC11, H2AC12, H2AC13, H2AC14, H2AC15, H2AC16, H2AC17, H2AC18, H2AC19, H2AC20, H2AC21, H2AC25, H2AC4, H2AC6, H2AC7, H2AC8, H2AJ, H2AX, H2AZ1, H2AZ2, HMGB1, HSP90AA1, HSP90AB1, HSPA5, HTRA2, IFNA1, IFNA10, IFNA13, IFNA14, IFNA16, IFNA17, IFNA2, IFNA21, IFNA4, IFNA5, IFNA6, IFNA7, IFNA8, IFNAR1, IFNAR2, IFNB1, IFNG, IFNGR1, IFNGR2, IL1A, IL1B, IL33, IPMK, IRF9, ITPK1, JAK1, JAK2, JAK3, JMJD7-PLA2G4B, MACROH2A1, MACROH2A2, MAP3K7, MAPK10, MAPK14, MAPK8, MAPK9, MERTK, MLKL, MYC, NLRP3, PANX1, PARP1, PDCD6IP, PELI1, PGAM5, PGLYRP1, PITPNA, PLA2G4A, PLA2G4B, PLA2G4C, PLA2G4D, PLA2G4E, PLA2G4F, PPIA, PPID, PRKAA1, PRKAA2, PRKN, PTGES3, PYCARD, PYGB, PYGL, PYGM, RALBP1, RB1, RBCK1, RIPK1, RIPK3, RNF103-CHMP3, RNF31, SERTAD1, SHARPIN, SIRT2, SIRT3, SLC25A31, SLC25A37, SLC25A4, SLC25A5, SLC25A6, SLC39A7, SMPD1, SPATA2, SPATA2L, SQSTM1, STAT1, STAT2, STAT3, STAT4, STAT5A, STAT5B, STAT6, STING1, TICAM1, TICAM2, TIMM50, TLR3, TLR4, TNF, TNFAIP3, TNFRSF10A, TNFRSF10B, TNFRSF1A, TNFSF10, TP53, TP53I3, TRADD, TRAF2, TRAF5, TRPM7, TXN, TYK2, TYRO3, UCHL1, USP21, USP22, VDAC1, VDAC2, VDAC3, VPS4A, VPS4B, XIAP, ZBP1
Column: DataSheet_1.csv--Gene_Symbol
Caption: GeneCards database (https://www.genecards.org/) to screen out necroptosis-related genes (13). These genes are shown in **Supplementary Data Sheet S1**  Necroptosis-related genes with a relevance score above 1 included in our study  Click here for additional data file

Paper: PMC9731216
